Source: Rummagene, which extracts columns of genes from supplementary tables. Genes are given as human symbols even where the study used another organism, and not in the table's order.

Genes (26): TBR1 B2M OPN1MW CCNG1 RPL13A RAG1 SNX33 PAX9 BMP4 HPRT1 BMP2 OTX2 RUNX2 ENC1 WNT7B BARX1 PGK1 MC1R RPS7 ANXA4 OPN1SW DLX2 SLC45A2 PTCHD4 GAPDHS EDAR
Column: main.nxml--Link_to_Ensembl
Caption: List of the 42 markers used in this study. The marker name, the forward and reverse sequence of each primer, the Ensembl Gene-ID for the respective locus in Tilapia, the link to the Ensemble entry for Tilapia, the chromosomal position of each locus in Medaka and the reference for the primer sequences are providedRAG1B2MGAPDHSPTCHD4ENC1novel geneRPS7TBR1HPRT1ANXA4PGK1BMP4BMP2FGF6 (2 of 2)RUNX2FURIN (1 of 2)WNT7BPAX9SOX10 (1 of 2)OTX2OTX1 (1 of 2)DLX2DLX4 (1 of 2)BARX1EDNRB (1 of 2)MC1RSKI (1 of 2)KIT (1 of 2)MITF (2 of 2)TYR (1 of 2)HAGOROMOSLC45A2RH1OPN1MWOPN1SWCCNG1SNX33RPL13AEDARCSF1R (1 of 2)

Paper: PMC4334724
